Paper: PMC11096626
Source: Rummagene, which extracts columns of genes from supplementary tables. Genes are given as human symbols even where the study used another organism, and not in the table's order.

Column: mmc1.pdf-2-Gene; mmc4.pdf-36-Gene
Genes (11): ACE2, FOXJ1, GAPDH, SFTPB, SCGB3A2, SCGB1A1, PDPN, SLC34A2, IFNB1, IFNA1, MX1
